Paper: PMC5596581
Gene lists read by software from the paper's tables and supplementary files (Rummagene). Names were converted to human gene symbols, whatever the organism studied; row order is not kept.

Column: cddis2017398a.nxml--Gene_name
Caption: the ten genes with the lowest P-values (TOP10) were verified using semi-quantitative real-time PCR (**Table 1**)  TOP10 of regulated autophagy genesULK1MAPTHDAC6PIM2RAB24ABL1MAP1LC3AATG16L2ATG3NPC1HDAC10
Genes (11): ABL1, ATG16L2, ATG3, HDAC10, HDAC6, MAP1LC3A, MAPT, NPC1, PIM2, RAB24, ULK1

Column: cddis2017398x8.xlsx-Tabelle1-Unnamed_2
Caption: Click here for additional data file
Genes (82): ABL1, ABL2, AMBRA1, ARSB, ATG10, ATG101, ATG12, ATG13, ATG14, ATG16L1, ATG16L2, ATG3, ATG4A, ATG4B, ATG4C, ATG4D, ATG5, ATG7, ATG9A, ATG9B, BECN1, BECN2, BNIP1, CISD2, CLN3, CTSB, DAP, DAPK1, DAPK2, DAPK3, DRAM1, EI24, ELAPOR1, EPG5, EVA1A, FIS1, GABARAPL2, HDAC6, HTR2B, IRGM, LAMP1, LRRK2, MAP1LC3A, MAP1LC3B, MAP1LC3B2, MAP1LC3C, MAPT, MT3, MTDH, MTOR, NBR1, NPC1, PARK7, PIK3C3, PIK3CB, PIM2, PINK1, PRKAA1, PRKAA2, PRKN, PSEN1, RAB24, RB1CC1, RGS19, RNF185, RUBCN, SIRT1, SPATA18, SQSTM1, STK11, SUPT20H, TM9SF1, TMEM74, ULK1, ULK2, ULK3, UVRAG, VMP1, WDR45, WDR45B, WIPI1, WIPI2

Column: cddis2017398x10.docx-0-siRNAs
Caption: Click here for additional data file
Genes (5): ATG5, ATG7, FOXO3, HDAC10, HDAC6
